Paper: PMC6532229
Gene lists read by software from the paper's tables and supplementary files (Rummagene). Names were converted to human gene symbols, whatever the organism studied; row order is not kept.

Column: 12964_2019_363_MOESM1_ESM.docx-0-Ligand
Caption: network among glioma neoplastic cells. We first collected 696 ligands and 653 cognate receptors (24**1**)  Table S1. 16 autocrine ligand-receptor pairs with significant Spearman’s correlation coefficients higher than 0.4. the first time they are cited. Table S2. 90 genes associated with stemness in glioma. Figure S1. Spearman’s correlation coefficients of two ligand-receptor pairs (GDFR-GFRA1 and RTN4-CNTNAP1) in TGCA LGG dataset. Figure S2. Enriched pathways for ligands highly expressed in stem-like cells and receptors highly expressed in macrophages (Pathway commons). Figure S3. Kaplan-Meier survival analysis for ITGB3 in TCGA LGG dataset. Figure S4. Enriched pathways for ligands highly expressed in macrophages and receptors highly expressed in stem-like cells (Pathway commons). Figure S5. PCA of IDH-mutated and IDH-wildtype gliomas based on the genes of ligand-receptor pairs. Figure S6. Performance of model built by randomly selected genes. (DOCX 546 kb)
Genes (14): BMP2, COL1A1, COL1A2, DLL1, EFNA3, GDNF, NCAM1, NLGN1, NLGN2, NLGN3, NXPH1, RPH3A, RTN4, SLIT1

Column: 12964_2019_363_MOESM1_ESM.docx-0-Receptor
Genes (10): ACVR2B, CNTNAP1, EPHA7, GFRA1, ITGA11, NOTCH1, NRXN1, NRXN2, ROBO1, RTN4R
